Gene lists read by software from the paper's tables and supplementary files (Rummagene). Names were converted to human gene symbols, whatever the organism studied; row order is not kept.

Genes (7): BCKDK, BCKDHB, PPM1K, DBT, GAPDH, BCAT2, BCKDHA
Column: EPH-108-961.nxml-TABLE_1-Name

Paper: PMC10988443
